Gene lists read by software from the paper's tables and supplementary files (Rummagene). Names were converted to human gene symbols, whatever the organism studied; row order is not kept.

Genes (71): ROPN1L, PTAFR, TLR5, NCF4, RNF24, MMP25, S100A11, IL1R2, SORT1, ST3GAL4, MANSC1, MGAM, CA4, GK, HP, ADGRE2, FCGR1A, NECTIN2, CXCL16, SLC22A4, SOCS3, SLC11A1, PYGL, NCF2, SERPINA1, MMP9, FLOT1, HCK, RFX2, PDLIM7, CYSTM1, CXCR1, POR, NAMPT, CST7, SIGLEC10, DUSP1, EMILIN2, CDA, IMPA2, ALPL, ETS2, HK3, FPR1, ITGAM, H2AC19, CKAP4, CEACAM1, NLRC4, ACSL1, IRAK3, GAS7, PFKFB3, LRG1, AGTRAP, SORL1, NLRP12, LILRA6, NIBAN1, DYSF, UPP1, C5AR1, CMTM2, SIPA1L2, SLC2A14, FCGR2A, FPR2, MCEMP1, SLC25A37, STXBP2, PGD
Column: 41598_2020_75039_MOESM1_ESM.docx-1-Gene_Symbol
Caption: Clinical characteristics, including sex, age and status of coronary artery, were summarized [Supplementary Table **S1**]  Supplementary Tables

Genes (14): IRAK3, MCEMP1, EMILIN2, CYSTM1, NAMPT, CST7, IL1R2, GK, ETS2, CXCL16, SOCS3, NLRC4, SORT1, HK3
Column: 41598_2020_75039_MOESM1_ESM.docx-3-Gene_Symbol
Caption: Clinical characteristics, including sex, age and status of coronary artery, were summarized [Supplementary Table **S1**]  Supplementary Tables

Paper: PMC7575539
